Paper: PMC4880877
Source: Rummagene, which extracts columns of genes from supplementary tables. Genes are given as human symbols even where the study used another organism, and not in the table's order.

Column: 12917_2016_Article_704.nxml--Gene_symbol
Caption: Total RNA was extracted from each well using TRIzol reagent (**1**)  Primers sequences used for qPCRSLC2A1R: AACCTAATGGAGCCTGACCCSLC2A4R: CTAGCACCTGGGCGATTASLC2A8SLC2A12R: ATGTCCCTTCATCACCAGSLC35A2SLC35B1AKT1R: CTTGGTCAGGTGGCGTAATHK2R: TCGCTTCCCATTCCTCACALALBAR: TAGTTGCTTGAGTGAGGGTTB4GALT-IR: GGCCACCTTGTGAGGAGAGACTBR: TTTGCGGTGGACGATGGAG
Genes (10): ACTB, AKT1, HK2, LALBA, SLC2A1, SLC2A12, SLC2A4, SLC2A8, SLC35A2, SLC35B1
